Source: Rummagene, which extracts columns of genes from supplementary tables. Genes are given as human symbols even where the study used another organism, and not in the table's order.

Genes (11): ATP5PF F10 F11 F12 F2 F3 F5 F7 F8 F9 MAMLD1
Column: 41598_2024_67372_MOESM4_ESM.docx-0-Unnamed_0

Paper: PMC11289093
